Paper: PMC12807863 (part 1 of 3)
Source: Rummagene, which extracts columns of genes from supplementary tables. Genes are given as human symbols even where the study used another organism, and not in the table's order.

Column: 41588_2025_2449_MOESM4_ESM.xlsx-S2-protein
Genes (2165): ABCA2 ABHD14B ABL1 ABO ABRAXAS2 ACAA1 ACADM ACADSB ACAN ACE ACHE ACOT13 ACOX1 ACP1 ACP5 ACSL1 ACTA2 ACTN2 ACTN4 ACVRL1 ACY1 ACY3 ACYP1 ADA ADA2 ADAM12 ADAM15 ADAM23 ADAM8 ADAM9 ADAMTS13 ADAMTS15 ADCYAP1R1 ADD1 ADGRB3 ADGRD1 ADGRE5 ADGRG1 ADH1B ADH4 ADM ADRA2A AFAP1 AFM AGR2 AGRN AGRP AGT AGXT AHCY AHNAK AHNAK2 AHSA1 AHSP AIDA AIF1 AK1 AK2 AKAP12 AKR1B1 AKR1B10 AKR1C4 AKR7L AKT1S1 AKT2 AKT3 ALCAM ALDH1A1 ALDH2 ALDH3A1 ALDH5A1 ALMS1 ALPI ALPP AMBN AMDHD2 AMFR AMIGO1 AMN AMPD3 AMY2A AMY2B ANG ANGPT1 ANGPT2 ANGPTL2 ANGPTL3 ANGPTL4 ANGPTL7 ANK2 ANKMY2 ANKRA2 ANPEP ANXA1 ANXA10 ANXA2 ANXA3 ANXA4 ANXA5 AOC1 AOC3 AP1G2 AP2B1 AP3B1 AP3S2 APBB1IP APCS APEX1 APLP1 APOA1 APOA2 APOA4 APOB APOC1 APOD APOE APOH APOL1 APP APPL2 APRT AREG ARF6 ARFIP1 ARG1 ARG2 ARHGAP1 ARHGAP5 ARHGEF1 ARHGEF12 ARID3A ARID4B ARL13B ARNT ARSA ARSB ART5 ARTN ASAH1 ASAH2 ASGR1 ASGR2 ASPN ASPSCR1 ASRGL1 ASS1 ATF2 ATF4 ATG16L1 ATOX1 ATP1B1 ATP1B2 ATP1B3 ATP2B4 ATP5F1D ATP5IF1 ATP5PO ATP6V1D ATP6V1F ATP6V1G1 ATP6V1G2 ATRN ATXN2 ATXN3 AXIN1 AXL AZI2 AZU1 B2M B3GAT3 B4GALT1 BABAM1 BACC1 BACH1 BAG3 BAG4 BAG6 BAMBI BANK1 BATF BAX BCAM BCAN BCAT1 BCAT2 BCL2 BCL2L1 BCL2L11 BCL2L15 BCL7A BCL7B BCR BDNF BECN1 BGLAP BHLHE40 BHMT2 BID BIN2 BIRC2 BLMH BLNK BLOC1S2 BLOC1S3 BLVRB BMAL1 BMP10 BMP4 BMP6 BMPER BNIP2 BNIP3L BOC BOLA1 BRAP BRD1 BRD2 BRK1 BRSK2 BSG BST1 BST2 BTC BTD BTLA BTN1A1 BTN2A1 C1QA C1QBP C1QTNF1 C1QTNF9 C1R C1RL C1S C2 C3 C4BPB C5 C7 C8B C9 CA11 CA12 CA14 CA3 CA8 CACNA1C CACNA1H CACNB1 CACNB3 CACYBP CALB1 CALB2 CALCA CALCB CALCOCO2 CALY CAMKK1 CAMLG CAMSAP1 CANT1 CASC3 CASP1 CASP10 CASP2 CASP3 CASP4 CASP7 CASP8 CASP9 CASQ2 CAT CBLIF CBS CBX2 CCAR2 CCDC50 CCDC80 CCL11 CCL13 CCL14 CCL15 CCL16 CCL17 CCL18 CCL2 CCL20 CCL21 CCL22 CCL23 CCL24 CCL25 CCL26 CCL27 CCL28 CCL3 CCL4 CCL5 CCL7 CCL8 CCN1 CCN3 CCND2 CCNE1 CCS CCT5 CD109 CD14 CD160 CD163 CD177 CD1C CD2 CD200 CD200R1 CD207 CD209 CD22 CD226 CD244 CD27 CD274 CD276 CD28 CD2AP CD33 CD34 CD36 CD38 CD3D CD3E CD3G CD4 CD40 CD46 CD48 CD5 CD55 CD58 CD59 CD6 CD63 CD69 CD70 CD72 CD74 CD79B CD80 CD83 CD84 CD86 CD8A CDA CDAN1 CDC123 CDC25A CDC26 CDC27 CDC37 CDC42BPB CDCP1 CDH1 CDH17 CDH2 CDH3 CDH4 CDH5 CDH6 CDHR1 CDHR2 CDHR5 CDK1 CDKN1A CDKN2D CDON CEACAM21 CEACAM6 CEACAM8 CEBPA CEBPB CELA2A CELSR2 CENPF CEP152 CEP164 CEP170 CEP290 CEP350 CEP43 CES1 CES2 CES3 CETN3 CFB CFD CFH CFHR4 CFI CGA CGN CHAC2 CHAD CHCHD10 CHCHD6 CHEK2 CHI3L1 CHIT1 CHL1 CHLSN CHMP1A CHMP6 CHRDL2 CHRM1 CIAPIN1 CILP CINP CIRBP CIT CKB CLASP1 CLC CLEC12A CLEC3B CLEC4A CLEC4C CLEC4D CLEC4G CLEC4M CLEC5A CLEC6A CLEC7A CLGN CLIC5 CLINT1 CLMP CLNS1A CLPS CLSPN CLSTN1 CLTA CLU CMC1 CMIP CNDP1 CNP CNPY2 CNPY4 CNST CNTF CNTN1 CNTN2 CNTN3 CNTN4 CNTN5 CNTNAP2 COCH COL15A1 COL18A1 COL1A1 COL2A1 COL3A1 COL4A1 COL4A4 COL5A1 COL6A3 COL9A1 COL9A2 COMMD1 COMMD9 COMP COMT COPB2 COPE CORO1A CORO6 COX5B COX6B1 CPA1 CPA2 CPA4 CPAP CPB1 CPB2 CPLX2 CPM CPOX CPXM2 CR1 CR2 CRACR2A CRADD CREB3 CREBZF CREG1 CRH CRHBP CRHR1 CRIM1 CRIPTO CRISP2 CRISP3 CRKL CRLF1 CRNN CRTAM CRTAP CRYBB1 CRYGD CRYM CRYZL1 CSF1 CSF1R CSF2 CSF2RB CSF3 CSF3R CSH1 CSNK1D CSPG4 CST3 CST5 CST6 CST7 CTF1 CTLA4 CTNNA1 CTRB1 CTRC CTSB CTSC CTSE CTSF CTSH CTSL CTSO CTSS CTSV CTSZ CWC15 CX3CL1 CXCL1 CXCL10 CXCL11 CXCL12 CXCL13 CXCL14 CXCL17 CXCL3 CXCL5 CXCL6 CXCL9 CYB5R2 CYTH3 DAAM1 DAB2 DAG1 DAND5 DAPK2 DAPP1 DARS1 DBH DBI DBN1 DBNL DCBLD2 DCC DCLRE1C DCN DCTD DCTN1 DCTN2 DCTN6 DCTPP1 DCUN1D1 DCUN1D2 DCXR DDA1 DDC DDI2 DDR1 DDX1 DDX25 DDX39A DDX4 DECR1 DEFB116 DEFB118 DENR DFFA DGKA DGKZ DHODH DIABLO DKK1 DKK4 DLG4 DLGAP5 DLL1 DLL4 DMP1 DNAJA1 DNAJA2 DNAJA4 DNAJB1 DNAJB14 DNAJB2 DNAJB6 DNAJB8 DNAJC21 DNAJC6 DNAJC9 DNM1 DNM3 DOCK9 DOK1 DOK2 DPP4 DPP6 DPP7 DPY30 DRAXIN DRC8 DRG2 DSC2 DSG2 DSG3 DSG4 DTNB DTYMK DUSP3 DUT DYNC1H1 DYNLT1 ECE1 ECHS1 ECI2 ECM1 ECSCR EDDM3B EDEM2 EDF1 EDIL3 EDN1 EDNRB EEF1D EFEMP1 EFNA1 EFNA4 EFNB2 EGF EGFR EGLN1 EHBP1 EIF2AK2 EIF2AK3 EIF2S2 EIF4B EIF4E EIF4EBP1 EIF4G1 EIF4G3 EIF5 EIF5A ELN ELOA ELOB ENAH ENDOU ENG ENO1 ENO2 ENO3 ENOPH1 ENPEP ENPP5 ENPP6 ENPP7 ENSA ENTPD2 ENTPD5 ENTPD6 ENTR1 EP300 EPCAM EPGN EPHA1 EPHA2 EPHA4 EPHB4 EPHB6 EPHX2 EPN1 EPO EPS8L2 ERBB2 ERBB3 ERBB4 ERCC1 EREG ERN1 ERP29 ERP44 ESAM ESPL1 ESR1 ESYT2 EVPL EXOSC10 EZR F10 F11 F11R F12 F13B F2 F2R F3 F7 FABP1 FABP3 FABP4 FABP6 FABP9 FADD FAM13A FAM20A FAM3D FARSA FAS FASLG FBLN2 FBN2 FBP1 FCAR FCER1A FCER2 FCGR2A FCGR2B FCGR3B FCN1 FCN2 FCRL2 FCRL3 FDX1 FDX2 FEN1 FES FETUB FGA FGD3 FGF12 FGF19 FGF2 FGF20 FGF21 FGF23 FGF3 FGF5 FGF6 FGF7 FGF9 FGFBP1 FGFBP2 FGFR2 FGFR4 FGR FH FHIT FIS1 FKBP1B FKBP4 FKBP5 FKBP7 FKBPL FLI1 FLRT2 FLT1 FLT3 FLT3LG FLT4 FMNL1 FN1 FNDC1 FOLH1 FOLR2 FOLR3 FOS FOSB FOXJ3 FOXO1 FOXO3 FSHB FST FSTL1 FSTL3 FTCD FUS FUT1 FUT8 FXN FYB1 FZD10 FZD8 GABARAP GABARAPL1 GAD1 GAD2 GADD45B GADD45GIP1 GAL GALNT10 GALNT2 GALNT3 GALNT5 GALNT7 GAMT GAPDH GART GAS2 GAS6 GAST GATA3 GBA1 GBP1 GBP2 GBP6 GC GCC1 GCG GCHFR GCLM GCNT1 GDF15 GDF2 GDNF GET3 GFAP GFRA1 GFRA2 GFRA3 GFRAL GGA1 GGCT GGH GGT1 GGT5 GH1 GH2 GHR GHRHR GHRL GID8 GIGYF2 GIMAP8 GIP GIPC2 GIPR GIT1 GJA8 GKN1 GLB1 GLI2 GLO1 GLP1R GLRX GLRX5 GLYR1 GM2A GMFG GMPR GMPR2 GNAS GNE GNGT1 GNLY GNPDA1 GNPDA2 GOPC GORASP2 GOT1 GP1BA GP1BB GP5 GP6 GPC1 GPC5 GPD1 GPHA2 GPI GPNMB GPR37 GRAP2 GRIK2 GRIN2B GRK5 GRPEL1 GRSF1 GSAP GSN GSR GSTA1 GSTA3 GSTM4 GSTP1 GSTT2B GTF2IRD1 GUCY2C GUK1 GUSB GYS1 GZMB GZMH HADH HAGH HAVCR2 HBEGF HBQ1 HBZ HCLS1 HDAC9 HDDC2 HDGF HDGFL2 HEG1 HEPACAM2 HEXIM1 HGF HGFAC HGS HIF1A HIP1 HIP1R HJV HK2 HLA-A HLA-DRA HLA-E HMBS HMGCL HMGCS1 HMOX1 HMOX2 HNF1A HNMT HNRNPK HNRNPUL1 HPGDS HPSE HRAS HRG HSD11B1 HSD17B3 HSDL2 HSP90B1 HSPA1A HSPA2 HSPB1 HSPB6 HSPG2 HTR1A HTR1B HTRA2 HYAL1 HYOU1 ICA1 ICAM1 ICAM2 ICAM3 ICAM4 ICAM5 ICOSLG IDI2 IDO1 IDUA IFIT1 IFIT3 IFNAR1 IFNG IFNGR1 IFNGR2 IFNL1 IFNL2 IFNLR1 IFNW1 IFT20 IGDCC3 IGF1R IGF2BP3 IGF2R IGFBP1 IGFBP2 IGFBP3 IGFBP4 IGFBP6 IGFBP7 IGFBPL1 IGHMBP2 IGSF21 IL10 IL10RA IL10RB IL11 IL12B IL12RB1 IL12RB2 IL13 IL15 IL15RA IL16 IL17A IL17D IL17F IL17RA IL17RB IL18 IL18BP IL18R1 IL18RAP IL19 IL1A IL1B IL1R1 IL1R2 IL1RAP IL1RN IL2 IL20 IL20RA IL20RB IL21R IL22 IL22RA1 IL24 IL25 IL2RA IL2RB IL3 IL31 IL31RA IL32 IL33 IL33R IL34 IL36A IL36G IL36R IL4 IL4R IL5 IL5RA IL6 IL6R IL6ST IL7 IL7R IL9 ILKAP IMMT IMPA1 IMPACT ING1 INHBB INHBC INPP1 INPP5D INPP5J INPPL1 INSL3 INSL5 INSR IPCEF1 IQGAP2 IRAK4 ISM1 ISM2 ITGA11 ITGA2 ITGA5 ITGA6 ITGAL ITGAM ITGAV ITGAX ITGB1 ITGB1BP1 ITGB2 ITGB5 ITGB6 ITGB7 ITIH1 ITIH3 ITIH4 ITPA ITPR1 IVD JAM2 JAM3 JCHAIN JUN KAZALD1 KAZN KCNC4 KCNIP4 KCTD5 KDM3A KDR KHK KIF1C KIF20B KIF22 KIR2DL2 KIR2DL3 KIR3DL1 KIR3DL2 KIRREL1 KIRREL2 KIT KITLG KLB KLF4 KLHL41 KLK1 KLK10 KLK12 KLK13 KLK14 KLK3 KLK4 KLK6 KLK7 KLK8 KLKB1 KLRC1 KLRD1 KLRK1 KRT14 KRT18 KRT5 KRT8 KYAT1 KYNU L3HYPDH LACRT LAG3 LAIR1 LAIR2 LAMA1 LAMA4 LAMB1 LAMP1 LAMP3 LAMTOR5 LARP1 LAT LATS1 LAYN LBP LBR LCAT LCN2 LCP1 LDLR LDLRAP1 LECT2 LEFTY2 LEO1 LEP LEPR LETM1 LGALS1 LGALS3 LGALS3BP LGALS8 LGALS9 LGMN LHB LIF LIFR LILRA2 LILRA3 LILRA4 LILRA5 LILRA6 LILRB1 LILRB2 LILRB4 LILRB5 LIPF LMNB1 LMNB2 LMOD1 LMOD2 LONP1 LPA LPCAT2 LPL LPO LRCH4 LRFN2 LRIG1 LRIG3 LRP1 LRP11 LRP2 LRPAP1 LRRC37A2 LSM1 LSM8 LSP1 LTA LTB LTBP2 LTBP3 LTBR LXN LY9 LY96 LYAR LYN LYPD1 LYPLA2 LYZL2 LZTFL1 M6PR MAD1L1 MAEA MAG MAMDC2 MANF MAP1LC3A MAP1LC3B2 MAP2 MAP2K1 MAP2K6 MAP3K5 MAP4K5 MAPK13 MAPK9 MAPKAPK2 MAPRE3 MAPT MARCO MARS1 MASP1 MATN2 MATN3 MAVS MBL2 MCAM MCEE MDGA1 MDK MECR MED18 MED21 MEP1A MEP1B MEPE MERTK MESD MET METAP1D METAP2 MFAP5 MFGE8 MGLL MGMT MIA MICALL2 MIF MINDY1 MINK1 MITD1 MKI67 MLLT1 MME MMP1 MMP10 MMP15 MMP3 MMP7 MMP8 MMP9 MNAT1 MNDA MOCS2 MORC3 MORF4L1 MPHOSPH8 MPI MPIG6B MPO MPRIP MRI1 MRPL24 MRPL28 MRPL46 MRPL52 MRPL58 MRPS16 MSLN MSRA MST1 MSTN MTDH MTHFD2 MTHFSD MTIF3 MTPN MTR MTSS1 MTUS1 MUC2 MVK MYBPC1 MYBPC2 MYCBP2 MYH4 MYH7B MYH9 MYL1 MYL11 MYL3 MYL4 MYL6B MYO6 MYO9B MYOM1 MYOM2 NAA80 NAAA NADK NAGA NAGK NAMPT NAPRT NBL1 NBN NCAM1 NCAM2 NCAN NCF2 NCK2 NCLN NCS1 NDRG1 NDST1 NDUFA5 NDUFB7 NDUFS6 NEB NECAP2 NECTIN1 NECTIN2 NECTIN4 NEDD9 NEFL NEK7 NELL1 NELL2 NENF NEO1 NEXN NFASC NFAT5 NFATC1 NFATC3 NFE2 NFIC NFKB1 NFKB2 NFKBIE NFX1 NFYA NGF NGFR NGRN NHERF1 NHERF2 NID1 NID2 NIT1 NIT2 NLGN1 NLGN2 NME1 NME3 NMI NMNAT1 NMRK2 NMT1 NOMO1 NOP56 NOS1 NOS2 NOS3 NOTCH1 NOTCH2 NOTCH3 NPDC1 NPHS1 NPL NPM1 NPPB NPPC NPR1 NPTN NPTX1 NPTX2 NPTXR NPY NRCAM NRGN NRN1 NRP1 NRP2 NRTN NRXN3 NSFL1C NT5C NT5C1A NT5C3A NT5E NTF3 NTF4 NTRK2 NTRK3 NUB1 NUBP1 NUCB2 NUDC NUDT16 NUDT2 NUDT5 NUMB NUP50 NXPH3 OCLN ODAM OLR1 OMD OPLAH ORM1 OSCAR OSM OSMR OTOA OTUD7B OXCT1 OXT P4HB PACS2 PADI4 PAEP PAFAH1B3 PAFAH2 PAG1 PAGR1 PAIP2B PALLD PALM3 PAPPA PARD3 PARK7 PARP1 PAXX PBLD PCBD1 PCBP2 PCDH1 PCDH12 PCDH17 PCDH7 PCDH9 PCNA PCYT2 PDCD1 PDCD1LG2 PDCD5 PDCD6 PDCL2 PDE1C PDE4D PDE5A PDGFA PDGFB PDGFC PDGFRA PDGFRB PDIA3 PDIA4 PDIA5 PDLIM7 PDRG1 PDZK1 PEAR1 PEBP1 PECAM1 PENK PEPD PER3 PF4 PFDN2 PFDN4 PFDN6 PFKFB2 PGA4 PGD PGF PGM2 PGR PHACTR2 PHLDB2 PHOSPHO1 PI16 PI3 PIGR PIK3AP1 PIK3IP1 PIKFYVE PILRA PITHD1 PKD1 PKD2 PKLR PKN3 PLA2G15 PLA2G4A PLA2G7 PLAT PLAU PLAUR PLB1 PLCB1 PLCB2 PLEKHO1 PLG PLIN1 PLIN3 PLTP PLXNA4 PLXNB2 PM20D1 PMM2 PMS1 PMVK PNLIP PNLIPRP1 PNMA1 PNMA2 PNPT1 PODXL PODXL2 POLR2A POLR2F POMC PON1 PON2 PON3 POSTN PPBP PPCDC PPIB PPIE PPIF PPL PPM1A PPM1F PPME1 PPP1CC PPP1R12A PPP1R12B PPP1R14A PPP1R14D PPP1R2 PPP1R9B PPP2R5A PPP3R1 PPT1 PPY PRAME PRAP1 PRC1 PRCP PRDX1 PRDX2 PRDX3 PRDX5 PRDX6 PREB PRELP PRG2 PRG3 PRKAB1 PRKAG3 PRKAR1A PRKAR2A PRKCQ PRKD2 PRKG1 PRKRA PRL PROC PROCR PROS1 PRR4 PRR5 PRSS2 PRSS22 PRSS8 PRTFDC1 PRTG PRTN3 PRUNE2 PSAP PSAPL1 PSIP1 PSMA1 PSMC3 PSMD1 PSMD5 PSMD9 PSME1 PSME2 PSMG3 PSMG4 PSPN PTEN PTGDS PTGES2 PTGR1 PTH PTH1R PTK7 PTN PTP4A3 PTPN1 PTPN6 PTPRB PTPRC PTPRH PTPRK PTPRM PTPRR PTPRS PTPRZ1 PTS PTTG1 PTX3 PVR PXN PYDC1 PYY PZP QDPR QPCT RAB10 RAB11FIP3 RAB27B RAB6A RAB6B RABEP1 RABEPK RAC3 RAD23B RAD51 RALB RALY RANBP1 RANBP2 RANGAP1 RAP1A RAPGEF2 RARRES2 RASA1 RASGRF1 RASSF2 RBKS RBM17 RBM19 RBM25 RBP1 RBP2 RBPMS RBPMS2 RCC1 RCOR1 RECK REG1A REG1B REG3A REG3G REG4 RELB REN REPS1 REST RET RETN RFC4 RGL2 RGMA RGMB RGS10 RGS8 RHOC RICTOR RIGI RILP RILPL2 RIPK4 RLN1 RLN2 RNASE1 RNASE3 RNASE4 RNASEH2A RNASET2 RNF149 RNF168 RNF31 RNF4 RNF41 RNF43 ROBO1 ROBO2 ROBO4 ROR1 RPA2 RPE RPL14 RPS10 RRAS RRM2 RRM2B RRP15 RSPO1 RSPO3 RTKN2 RTN4IP1 RTN4R RUVBL1 RWDD1 RYR1 S100A13 S100A14 S100A16 S100A3 S100A4 S100P SAP18 SART1 SAT2 SBSN SCAMP3 SCARB1 SCARB2 SCARF2 SCG2 SCG3 SCGB1A1 SCGB2A2 SCGB3A2 SCGN SCIN SCLY SCN2A SCN2B SCN3A SCN4B SCP2 SCRIB SCRN1 SCT SDC1 SDC4 SDCCAG8 SDHB SDK2 SEC31A SEL1L SELE SELENOP SELL SELP SELPLG SEMA3F SEMA3G SEMA4C SEMA4D SEMA6C SEMA7A SEPTIN3 SEPTIN7 SEPTIN8 SEPTIN9 SERPINA1 SERPINA12 SERPINA3 SERPINA5 SERPINA6 SERPINA9 SERPINB6 SERPINB9 SERPINC1 SERPIND1 SERPINE1 SERPINE2 SERPINF1 SERPINF2 SERPING1 SERPINI1 SERPINI2 SETMAR SEZ6 SEZ6L SEZ6L2 SF3B4 SFRP1 SFTPA1 SFTPA2 SH2B3 SH3BP1 SH3GL3 SHC1 SHD SHH SHMT1 SIAE SIGLEC10 SIGLEC9 SIL1 SIRPA SIRPB1 SIRT1 SIRT2 SIRT5 SIT1 SKAP1 SKAP2 SKIC2 SLA2 SLAMF1 SLAMF6 SLC12A2 SLC13A1 SLC34A3 SLIT2 SLITRK6 SLK SLMAP SMAD1 SMAD2 SMAD3 SMAD5 SMARCA2 SMC3 SMNDC1 SMOC1 SMPD1 SMPD3 SMPDL3A SMPDL3B SMTN SNAP23 SNAP25 SNAP29 SNAPIN SNCA SNRPB2 SNU13 SNX18 SNX2 SNX5 SNX9 SOD1 SOD2 SOD3 SORBS1 SORCS2 SORT1 SOST SOX2 SOX9 SPAG1 SPARC SPARCL1 SPART SPINK1 SPINK5 SPINK6 SPINT1 SPINT2 SPON1 SPP1 SPRR1B SPRR3 SPRY2 SPTBN2 SPTLC1 SRC SRP14 SRPK2 SSB SSBP1 SSH3 SSNA1 ST13 ST3GAL1 ST6GAL1 ST8SIA1 STAM STAMBP STAT2 STAT5B STAU1 STC2 STEAP4 STIP1 STK11 STK24 STK4 STOML2 STX16 STX1B STX3 STX4 STX5 STX6 STX7 STX8 STXBP1 STXBP3 SUGP1 SUGT1 SUMF1 SUMF2 SUOX SUSD1 SUSD4 SUSD5 SV2A SYNGAP1 SYT1 TAB2 TADA3 TALDO1 TANK TAP1 TARBP2 TAX1BP1 TBC1D17 TBC1D23 TBC1D5 TBCA TCL1A TCL1B TCN1 TCN2 TCOF1 TCTN3 TDP1 TEF TEK TERF1 TET2 TF TFF1 TFPI TFPI2 TFRC TG TGFA TGFB1 TGFB2 TGFBI TGFBR1 TGFBR2 TGFBR3 TGM2 TGOLN2 THBD THBS2 THBS4 THOP1 THPO THRAP3 THTPA THY1 TIGAR TIGIT TIMD4 TIMP2 TIMP3 TIMP4 TINAGL1 TIPE2 TJAP1 TJP3 TK1 TLR1 TLR2 TLR3 TLR4 TMED1 TMED10 TMED4 TMEM25 TMPRSS11D TMPRSS15 TMPRSS5 TNC TNF TNFAIP2 TNFRSF10A TNFRSF10B TNFRSF10C TNFRSF11A TNFRSF11B TNFRSF12A TNFRSF13B TNFRSF13C TNFRSF14 TNFRSF17 TNFRSF19 TNFRSF1A TNFRSF1B TNFRSF21 TNFRSF8 TNFRSF9 TNFSF10 TNFSF11 TNFSF12 TNFSF13 TNFSF13B TNFSF14 TNFSF8 TNIP1 TNN TNNI3 TNR TNXB TOMM20 TOP1 TOP2B TOR1AIP1 TP53 TP53BP1 TP53INP1 TP73 TPD52L2 TPK1 TPM3 TPMT TPP1 TPPP2 TPPP3 TPR TPSAB1 TPSD1 TPT1 TRAF2 TRAF3 TRAF3IP2 TREH TREM2 TREML2 TRIM24 TRIM25 TRIM5 TRPV3 TSC1 TSC22D1 TSHB TSLP TSNAX TST TTF2 TTN TTR TUBB3 TWF2 TXK TXLNA TXN TXNDC5 TXNDC9 TXNL1 TXNRD1 TYMP TYRP1 UBAC1 UBE2B UBE2L6 UBXN1 UFD1 UGDH UHRF2 ULBP2 UNC5D UNC79 UNG UPB1 UROD UROS USO1 USP25 USP28 USP8 UXS1 VAMP5 VAMP8 VASH1 VASP VAT1 VAV3 VCAM1 VCAN VCPKMT VEGFA VEGFB VEGFC VIM VIPR1 VIT VNN1 VNN2 VPS28 VPS37A VPS4B VSIG2 VSNL1 VTA1 VTI1A VWA1 VWA5A VWC2L VWF WASF1 WASF3 WASHC3 WASL WDR46 WFDC2 WFIKKN1 WIF1 WWP2 XCL1 XRCC4 YAP1 YES1 YJU2 YOD1 YTHDF3 YWHAQ YY1 ZBP1 ZBTB17 ZCCHC8 ZFYVE19 ZNF830 ZNRD2 ZNRF4 ZP3 ZP4

Column: 41588_2025_2449_MOESM4_ESM.xlsx-S2-gene_id
Genes (2160): ABCA2 ABHD14B ABL1 ABO ABRAXAS2 ACAA1 ACADM ACADSB ACAN ACE ACHE ACOT13 ACOX1 ACP1 ACP5 ACSL1 ACTA2 ACTN2 ACTN4 ACVRL1 ACY1 ACY3 ACYP1 ADA ADA2 ADAM12 ADAM15 ADAM23 ADAM8 ADAM9 ADAMTS13 ADAMTS15 ADCYAP1R1 ADD1 ADGRB3 ADGRD1 ADGRE5 ADGRG1 ADH1B ADH4 ADM ADRA2A AFAP1 AFM AGR2 AGRN AGRP AGT AGXT AHCY AHNAK AHNAK2 AHSA1 AHSP AIDA AIF1 AK1 AK2 AKAP12 AKR1B1 AKR1B10 AKR1C4 AKR7L AKT1S1 AKT2 AKT3 ALCAM ALDH1A1 ALDH2 ALDH3A1 ALDH5A1 ALMS1 ALPI ALPP AMBN AMDHD2 AMFR AMIGO1 AMN AMPD3 AMY2A AMY2B ANG ANGPT1 ANGPT2 ANGPTL2 ANGPTL3 ANGPTL4 ANGPTL7 ANK2 ANKMY2 ANKRA2 ANPEP ANXA1 ANXA10 ANXA2 ANXA3 ANXA4 ANXA5 AOC1 AOC3 AP1G2 AP2B1 AP3B1 AP3S2 APBB1IP APCS APEX1 APLP1 APOA1 APOA2 APOA4 APOB APOC1 APOD APOE APOH APOL1 APP APPL2 APRT AREG ARF6 ARFIP1 ARG1 ARG2 ARHGAP1 ARHGAP5 ARHGEF1 ARHGEF12 ARID3A ARID4B ARL13B ARNT ARSA ARSB ART5 ARTN ASAH1 ASAH2 ASGR1 ASGR2 ASPN ASPSCR1 ASRGL1 ASS1 ATF2 ATF4 ATG16L1 ATOX1 ATP1B1 ATP1B2 ATP1B3 ATP2B4 ATP5F1D ATP5IF1 ATP5PO ATP6V1D ATP6V1F ATP6V1G1 ATP6V1G2 ATRN ATXN2 ATXN3 AXIN1 AXL AZI2 AZU1 B2M B3GAT3 B4GALT1 BABAM1 BACC1 BACH1 BAG3 BAG4 BAG6 BAMBI BANK1 BATF BAX BCAM BCAN BCAT1 BCAT2 BCL2 BCL2L1 BCL2L11 BCL2L15 BCL7A BCL7B BCR BDNF BECN1 BGLAP BHLHE40 BHMT2 BID BIN2 BIRC2 BLMH BLNK BLOC1S2 BLOC1S3 BLVRB BMAL1 BMP10 BMP4 BMP6 BMPER BNIP2 BNIP3L BOC BOLA1 BRAP BRD1 BRD2 BRK1 BRSK2 BSG BST1 BST2 BTC BTD BTLA BTN1A1 BTN2A1 C1QA C1QBP C1QTNF1 C1QTNF9 C1R C1RL C1S C2 C3 C4BPB C5 C7 C8B C9 CA11 CA12 CA14 CA3 CA8 CACNA1C CACNA1H CACNB1 CACNB3 CACYBP CALB1 CALB2 CALCA CALCB CALCOCO2 CALY CAMKK1 CAMLG CAMSAP1 CANT1 CASC3 CASP1 CASP10 CASP2 CASP3 CASP4 CASP7 CASP8 CASP9 CASQ2 CAT CBLIF CBS CBX2 CCAR2 CCDC50 CCDC80 CCL11 CCL13 CCL14 CCL15 CCL16 CCL17 CCL18 CCL2 CCL20 CCL21 CCL22 CCL23 CCL24 CCL25 CCL26 CCL27 CCL28 CCL3 CCL4 CCL5 CCL7 CCL8 CCN1 CCN3 CCND2 CCNE1 CCS CCT5 CD109 CD14 CD160 CD163 CD177 CD1C CD2 CD200 CD200R1 CD207 CD209 CD22 CD226 CD244 CD27 CD274 CD276 CD28 CD2AP CD33 CD34 CD36 CD38 CD3D CD3E CD3G CD4 CD40 CD46 CD48 CD5 CD55 CD58 CD59 CD6 CD63 CD69 CD70 CD72 CD74 CD79B CD80 CD83 CD84 CD86 CD8A CDA CDAN1 CDC123 CDC25A CDC26 CDC27 CDC37 CDC42BPB CDCP1 CDH1 CDH17 CDH2 CDH3 CDH4 CDH5 CDH6 CDHR1 CDHR2 CDHR5 CDK1 CDKN1A CDKN2D CDON CEACAM21 CEACAM6 CEACAM8 CEBPA CEBPB CELA2A CELSR2 CENPF CEP152 CEP164 CEP170 CEP290 CEP350 CEP43 CES1 CES2 CES3 CETN3 CFB CFD CFH CFHR4 CFI CGA CGN CHAC2 CHAD CHCHD10 CHCHD6 CHEK2 CHI3L1 CHIT1 CHL1 CHLSN CHMP1A CHMP6 CHRDL2 CHRM1 CIAPIN1 CILP CINP CIRBP CIT CKB CLASP1 CLC CLEC12A CLEC3B CLEC4A CLEC4C CLEC4D CLEC4G CLEC4M CLEC5A CLEC6A CLEC7A CLGN CLIC5 CLINT1 CLMP CLNS1A CLPS CLSPN CLSTN1 CLTA CLU CMC1 CMIP CNDP1 CNP CNPY2 CNPY4 CNST CNTF CNTN1 CNTN2 CNTN3 CNTN4 CNTN5 CNTNAP2 COCH COL15A1 COL18A1 COL1A1 COL2A1 COL3A1 COL4A1 COL4A4 COL5A1 COL6A3 COL9A1 COL9A2 COMMD1 COMMD9 COMP COMT COPB2 COPE CORO1A CORO6 COX5B COX6B1 CPA1 CPA2 CPA4 CPAP CPB1 CPB2 CPLX2 CPM CPOX CPXM2 CR1 CR2 CRACR2A CRADD CREB3 CREBZF CREG1 CRH CRHBP CRHR1 CRIM1 CRIPTO CRISP2 CRISP3 CRKL CRLF1 CRNN CRTAM CRTAP CRYBB1 CRYGD CRYM CRYZL1 CSF1 CSF1R CSF2 CSF2RB CSF3 CSF3R CSH1 CSNK1D CSPG4 CST3 CST5 CST6 CST7 CTF1 CTLA4 CTNNA1 CTRB1 CTRC CTSB CTSC CTSE CTSF CTSH CTSL CTSO CTSS CTSV CTSZ CWC15 CX3CL1 CXCL1 CXCL10 CXCL11 CXCL12 CXCL13 CXCL14 CXCL17 CXCL3 CXCL5 CXCL6 CXCL9 CYB5R2 CYTH3 DAAM1 DAB2 DAG1 DAND5 DAPK2 DAPP1 DARS1 DBH DBI DBN1 DBNL DCBLD2 DCC DCLRE1C DCN DCTD DCTN1 DCTN2 DCTN6 DCTPP1 DCUN1D1 DCUN1D2 DCXR DDA1 DDC DDI2 DDR1 DDX1 DDX25 DDX39A DDX4 DECR1 DEFB116 DEFB118 DENR DFFA DGKA DGKZ DHODH DIABLO DKK1 DKK4 DLG4 DLGAP5 DLL1 DLL4 DMP1 DNAJA1 DNAJA2 DNAJA4 DNAJB1 DNAJB14 DNAJB2 DNAJB6 DNAJB8 DNAJC21 DNAJC6 DNAJC9 DNM1 DNM3 DOCK9 DOK1 DOK2 DPP4 DPP6 DPP7 DPY30 DRAXIN DRC8 DRG2 DSC2 DSG2 DSG3 DSG4 DTNB DTYMK DUSP3 DUT DYNC1H1 DYNLT1 ECE1 ECHS1 ECI2 ECM1 ECSCR EDDM3B EDEM2 EDF1 EDIL3 EDN1 EDNRB EEF1D EFEMP1 EFNA1 EFNA4 EFNB2 EGF EGFR EGLN1 EHBP1 EIF2AK2 EIF2AK3 EIF2S2 EIF4B EIF4E EIF4EBP1 EIF4G1 EIF4G3 EIF5 EIF5A ELN ELOA ELOB ENAH ENDOU ENG ENO1 ENO2 ENO3 ENOPH1 ENPEP ENPP5 ENPP6 ENPP7 ENSA ENTPD2 ENTPD5 ENTPD6 ENTR1 EP300 EPCAM EPGN EPHA1 EPHA2 EPHA4 EPHB4 EPHB6 EPHX2 EPN1 EPO EPS8L2 ERBB2 ERBB3 ERBB4 ERCC1 EREG ERN1 ERP29 ERP44 ESAM ESPL1 ESR1 ESYT2 EVPL EXOSC10 EZR F10 F11 F11R F12 F13B F2 F2R F3 F7 FABP1 FABP3 FABP4 FABP6 FABP9 FADD FAM13A FAM20A FAM3D FARSA FAS FASLG FBLN2 FBN2 FBP1 FCAR FCER1A FCER2 FCGR2A FCGR2B FCGR3B FCN1 FCN2 FCRL2 FCRL3 FDX1 FDX2 FEN1 FES FETUB FGA FGD3 FGF12 FGF19 FGF2 FGF20 FGF21 FGF23 FGF3 FGF5 FGF6 FGF7 FGF9 FGFBP1 FGFBP2 FGFR2 FGFR4 FGR FH FHIT FIS1 FKBP1B FKBP4 FKBP5 FKBP7 FKBPL FLI1 FLRT2 FLT1 FLT3 FLT3LG FLT4 FMNL1 FN1 FNDC1 FOLH1 FOLR2 FOLR3 FOS FOSB FOXJ3 FOXO1 FOXO3 FSHB FST FSTL1 FSTL3 FTCD FUS FUT1 FUT8 FXN FYB1 FZD10 FZD8 GABARAP GABARAPL1 GAD1 GAD2 GADD45B GADD45GIP1 GAL GALNT10 GALNT2 GALNT3 GALNT5 GALNT7 GAMT GAPDH GART GAS2 GAS6 GAST GATA3 GBA1 GBP1 GBP2 GBP6 GC GCC1 GCG GCHFR GCLM GCNT1 GDF15 GDF2 GDNF GET3 GFAP GFRA1 GFRA2 GFRA3 GFRAL GGA1 GGCT GGH GGT1 GGT5 GH1 GH2 GHR GHRHR GHRL GID8 GIGYF2 GIMAP8 GIP GIPC2 GIPR GIT1 GJA8 GKN1 GLB1 GLI2 GLO1 GLP1R GLRX GLRX5 GLYR1 GM2A GMFG GMPR GMPR2 GNAS GNE GNGT1 GNLY GNPDA1 GNPDA2 GOPC GORASP2 GOT1 GP1BA GP1BB GP5 GP6 GPC1 GPC5 GPD1 GPHA2 GPI GPNMB GPR37 GRAP2 GRIK2 GRIN2B GRK5 GRPEL1 GRSF1 GSAP GSN GSR GSTA1 GSTA3 GSTM4 GSTP1 GSTT2B GTF2IRD1 GUCY2C GUK1 GUSB GYS1 GZMB GZMH HADH HAGH HAVCR2 HBEGF HBQ1 HBZ HCLS1 HDAC9 HDDC2 HDGF HDGFL2 HEG1 HEPACAM2 HEXIM1 HGF HGFAC HGS HIF1A HIP1 HIP1R HJV HK2 HLA-A HLA-DRA HLA-E HMBS HMGCL HMGCS1 HMOX1 HMOX2 HNF1A HNMT HNRNPK HNRNPUL1 HPGDS HPSE HRAS HRG HSD11B1 HSD17B3 HSDL2 HSP90B1 HSPA1A HSPA2 HSPB1 HSPB6 HSPG2 HTR1A HTR1B HTRA2 HYAL1 HYOU1 ICA1 ICAM1 ICAM2 ICAM3 ICAM4 ICAM5 ICOSLG IDI2 IDO1 IDUA IFIT1 IFIT3 IFNAR1 IFNG IFNGR1 IFNGR2 IFNL1 IFNL2 IFNLR1 IFNW1 IFT20 IGDCC3 IGF1R IGF2BP3 IGF2R IGFBP1 IGFBP2 IGFBP3 IGFBP4 IGFBP6 IGFBP7 IGFBPL1 IGHMBP2 IGSF21 IL10 IL10RA IL10RB IL11 IL12B IL12RB1 IL12RB2 IL13 IL15 IL15RA IL16 IL17A IL17D IL17F IL17RA IL17RB IL18 IL18BP IL18R1 IL18RAP IL19 IL1A IL1B IL1R1 IL1R2 IL1RAP IL1RN IL2 IL20 IL20RA IL20RB IL21R IL22 IL22RA1 IL24 IL25 IL2RA IL2RB IL3 IL31 IL31RA IL32 IL33 IL33R IL34 IL36A IL36G IL36R IL4 IL4R IL5 IL5RA IL6 IL6R IL6ST IL7 IL7R IL9 ILKAP IMMT IMPA1 IMPACT ING1 INHBB INHBC INPP1 INPP5D INPP5J INPPL1 INSL3 INSL5 INSR IPCEF1 IQGAP2 IRAK4 ISM1 ISM2 ITGA11 ITGA2 ITGA5 ITGA6 ITGAL ITGAM ITGAV ITGAX ITGB1 ITGB1BP1 ITGB2 ITGB5 ITGB6 ITGB7 ITIH1 ITIH3 ITIH4 ITPA ITPR1 IVD JAM2 JAM3 JCHAIN JUN KAZALD1 KAZN KCNC4 KCNIP4 KCTD5 KDM3A KDR KHK KIF1C KIF20B KIF22 KIR2DL3 KIR3DL1 KIR3DL2 KIRREL1 KIRREL2 KIT KITLG KLB KLF4 KLHL41 KLK1 KLK10 KLK12 KLK13 KLK14 KLK3 KLK4 KLK6 KLK7 KLK8 KLKB1 KLRC1 KLRD1 KLRK1 KRT14 KRT18 KRT5 KRT8 KYAT1 KYNU L3HYPDH LACRT LAG3 LAIR1 LAIR2 LAMA1 LAMA4 LAMB1 LAMP1 LAMP3 LAMTOR5 LARP1 LAT LATS1 LAYN LBP LBR LCAT LCN2 LCP1 LDLR LDLRAP1 LECT2 LEFTY2 LEO1 LEP LEPR LETM1 LGALS1 LGALS3 LGALS3BP LGALS8 LGALS9 LGMN LHB LIF LIFR LILRA2 LILRA4 LILRA5 LILRA6 LILRB1 LILRB2 LILRB4 LILRB5 LIPF LMNB1 LMNB2 LMOD1 LMOD2 LONP1 LPA LPCAT2 LPL LPO LRCH4 LRFN2 LRIG1 LRIG3 LRP1 LRP11 LRP2 LRPAP1 LRRC37A2 LSM1 LSM8 LSP1 LTA LTB LTBP2 LTBP3 LTBR LXN LY9 LY96 LYAR LYN LYPD1 LYPLA2 LYZL2 LZTFL1 M6PR MAD1L1 MAEA MAG MAMDC2 MANF MAP1LC3A MAP1LC3B2 MAP2 MAP2K1 MAP2K6 MAP3K5 MAP4K5 MAPK13 MAPK9 MAPKAPK2 MAPRE3 MAPT MARCO MARS1 MASP1 MATN2 MATN3 MAVS MBL2 MCAM MCEE MDGA1 MDK MECR MED18 MED21 MEP1A MEP1B MEPE MERTK MESD MET METAP1D METAP2 MFAP5 MFGE8 MGLL MGMT MIA MICALL2 MIF MINDY1 MINK1 MITD1 MKI67 MLLT1 MME MMP1 MMP10 MMP15 MMP3 MMP7 MMP8 MMP9 MNAT1 MNDA MOCS2 MORC3 MORF4L1 MPHOSPH8 MPI MPIG6B MPO MPRIP MRI1 MRPL24 MRPL28 MRPL46 MRPL52 MRPL58 MRPS16 MSLN MSRA MST1 MSTN MTDH MTHFD2 MTHFSD MTIF3 MTPN MTR MTSS1 MTUS1 MUC2 MVK MYBPC1 MYBPC2 MYCBP2 MYH4 MYH7B MYH9 MYL1 MYL11 MYL3 MYL4 MYL6B MYO6 MYO9B MYOM1 MYOM2 NAA80 NAAA NADK NAGA NAGK NAMPT NAPRT NBN NCAM1 NCAM2 NCAN NCF2 NCK2 NCLN NCS1 NDRG1 NDST1 NDUFA5 NDUFB7 NDUFS6 NEB NECAP2 NECTIN1 NECTIN2 NECTIN4 NEDD9 NEFL NEK7 NELL1 NELL2 NENF NEO1 NEXN NFASC NFAT5 NFATC1 NFATC3 NFE2 NFIC NFKB1 NFKB2 NFKBIE NFX1 NFYA NGF NGFR NGRN NHERF1 NHERF2 NID1 NID2 NIT1 NIT2 NLGN1 NLGN2 NME1 NME3 NMI NMNAT1 NMRK2 NMT1 NOMO1 NOP56 NOS1 NOS2 NOS3 NOTCH1 NOTCH2 NOTCH3 NPDC1 NPHS1 NPL NPM1 NPPB NPPC NPR1 NPTN NPTX1 NPTX2 NPTXR NPY NRCAM NRGN NRN1 NRP1 NRP2 NRTN NRXN3 NSFL1C NT5C NT5C1A NT5C3A NT5E NTF3 NTF4 NTRK2 NTRK3 NUB1 NUBP1 NUCB2 NUDC NUDT16 NUDT2 NUDT5 NUMB NUP50 NXPH3 OCLN ODAM OLR1 OMD OPLAH ORM1 OSCAR OSM OSMR OTOA OTUD7B OXCT1 OXT P4HB PACS2 PADI4 PAEP PAFAH1B3 PAFAH2 PAG1 PAGR1 PAIP2B PALLD PALM3 PAPPA PARD3 PARK7 PARP1 PBLD PCBD1 PCBP2 PCDH1 PCDH12 PCDH17 PCDH7 PCDH9 PCNA PCYT2 PDCD1 PDCD1LG2 PDCD5 PDCD6 PDCL2 PDE1C PDE4D PDE5A PDGFA PDGFB PDGFC PDGFRA PDGFRB PDIA3 PDIA4 PDIA5 PDLIM7 PDRG1 PDZK1 PEAR1 PEBP1 PECAM1 PENK PEPD PER3 PF4 PFDN2 PFDN4 PFDN6 PFKFB2 PGA4 PGD PGF PGM2 PGR PHACTR2 PHLDB2 PHOSPHO1 PI16 PI3 PIGR PIK3AP1 PIK3IP1 PIKFYVE PILRA PITHD1 PKD1 PKD2 PKLR PKN3 PLA2G15 PLA2G4A PLA2G7 PLAT PLAU PLAUR PLB1 PLCB1 PLCB2 PLEKHO1 PLG PLIN1 PLIN3 PLTP PLXNA4 PLXNB2 PM20D1 PMM2 PMS1 PMVK PNLIP PNLIPRP1 PNMA1 PNMA2 PNPT1 PODXL PODXL2 POLR2A POLR2F POMC PON1 PON2 PON3 POSTN PPBP PPCDC PPIB PPIE PPIF PPL PPM1A PPM1F PPME1 PPP1CC PPP1R12A PPP1R12B PPP1R14A PPP1R14D PPP1R2 PPP1R9B PPP2R5A PPP3R1 PPT1 PPY PRAME PRAP1 PRC1 PRCP PRDX1 PRDX2 PRDX3 PRDX5 PRDX6 PREB PRELP PRG2 PRG3 PRKAB1 PRKAG3 PRKAR1A PRKAR2A PRKCQ PRKD2 PRKG1 PRKRA PRL PROC PROCR PROS1 PRR4 PRR5 PRSS2 PRSS22 PRSS8 PRTFDC1 PRTG PRTN3 PRUNE2 PSAP PSAPL1 PSIP1 PSMA1 PSMC3 PSMD1 PSMD5 PSMD9 PSME1 PSME2 PSMG3 PSMG4 PSPN PTEN PTGDS PTGES2 PTGR1 PTH PTH1R PTK7 PTN PTP4A3 PTPN1 PTPN6 PTPRB PTPRC PTPRH PTPRK PTPRM PTPRR PTPRS PTPRZ1 PTS PTTG1 PTX3 PVR PXN PYDC1 PYY PZP QDPR QPCT RAB10 RAB11FIP3 RAB27B RAB6A RAB6B RABEP1 RABEPK RAC3 RAD23B RAD51 RALB RALY RANBP1 RANBP2 RANGAP1 RAP1A RAPGEF2 RARRES2 RASA1 RASGRF1 RASSF2 RBKS RBM17 RBM19 RBM25 RBP1 RBP2 RBPMS RBPMS2 RCC1 RCOR1 RECK REG1A REG1B REG3A REG3G REG4 RELB REN REPS1 REST RET RETN RFC4 RGL2 RGMA RGMB RGS10 RGS8 RHOC RICTOR RIGI RILP RILPL2 RIPK4 RLN1 RLN2 RNASE1 RNASE3 RNASE4 RNASEH2A RNASET2 RNF149 RNF168 RNF31 RNF4 RNF41 RNF43 ROBO1 ROBO2 ROBO4 ROR1 RPA2 RPE RPL14 RPS10 RRAS RRM2 RRM2B RRP15 RSPO1 RSPO3 RTKN2 RTN4IP1 RTN4R RUVBL1 RWDD1 RYR1 S100A13 S100A14 S100A16 S100A3 S100A4 S100P SAP18 SART1 SAT2 SBSN SCAMP3 SCARB1 SCARB2 SCARF2 SCG2 SCG3 SCGB1A1 SCGB2A2 SCGB3A2 SCGN SCIN SCLY SCN2A SCN2B SCN3A SCN4B SCP2 SCRIB SCRN1 SCT SDC1 SDC4 SDCCAG8 SDHB SDK2 SEC31A SEL1L SELE SELENOP SELL SELP SELPLG SEMA3F SEMA3G SEMA4C SEMA4D SEMA6C SEMA7A SEPTIN3 SEPTIN7 SEPTIN8 SEPTIN9 SERPINA1 SERPINA12 SERPINA3 SERPINA5 SERPINA6 SERPINA9 SERPINB6 SERPINB9 SERPINC1 SERPIND1 SERPINE1 SERPINE2 SERPINF1 SERPINF2 SERPING1 SERPINI1 SERPINI2 SETMAR SEZ6 SEZ6L SEZ6L2 SF3B4 SFRP1 SFTPA1 SFTPA2 SH2B3 SH3BP1 SH3GL3 SHC1 SHD SHH SHMT1 SIAE SIGLEC10 SIGLEC9 SIL1 SIRPA SIRPB1 SIRT1 SIRT2 SIRT5 SIT1 SKAP1 SKAP2 SKIC2 SLA2 SLAMF1 SLAMF6 SLC12A2 SLC13A1 SLC34A3 SLIT2 SLITRK6 SLK SLMAP SMAD1 SMAD2 SMAD3 SMAD5 SMARCA2 SMC3 SMNDC1 SMOC1 SMPD1 SMPD3 SMPDL3A SMPDL3B SMTN SNAP23 SNAP25 SNAP29 SNAPIN SNCA SNRPB2 SNU13 SNX18 SNX2 SNX5 SNX9 SOD1 SOD3 SORBS1 SORCS2 SORT1 SOST SOX2 SOX9 SPAG1 SPARC SPARCL1 SPART SPINK1 SPINK5 SPINK6 SPINT1 SPINT2 SPON1 SPP1 SPRR1B SPRR3 SPRY2 SPTBN2 SPTLC1 SRC SRP14 SRPK2 SSB SSBP1 SSH3 SSNA1 ST13 ST3GAL1 ST6GAL1 ST8SIA1 STAM STAMBP STAT2 STAT5B STAU1 STC2 STEAP4 STIP1 STK11 STK24 STK4 STOML2 STX16 STX1B STX3 STX4 STX5 STX6 STX7 STX8 STXBP1 STXBP3 SUGP1 SUGT1 SUMF1 SUMF2 SUOX SUSD1 SUSD4 SUSD5 SV2A SYNGAP1 SYT1 TAB2 TADA3 TALDO1 TANK TAP1 TARBP2 TAX1BP1 TBC1D17 TBC1D23 TBC1D5 TBCA TCL1A TCL1B TCN1 TCN2 TCOF1 TCTN3 TDP1 TEF TEK TERF1 TET2 TF TFF1 TFPI TFPI2 TFRC TG TGFA TGFB1 TGFB2 TGFBI TGFBR1 TGFBR2 TGFBR3 TGM2 TGOLN2 THBD THBS2 THBS4 THOP1 THPO THRAP3 THTPA THY1 TIGAR TIGIT TIMD4 TIMP2 TIMP3 TIMP4 TINAGL1 TIPE2 TJAP1 TJP3 TK1 TLR1 TLR2 TLR3 TLR4 TMED1 TMED10 TMED4 TMEM25 TMPRSS11D TMPRSS15 TMPRSS5 TNC TNF TNFAIP2 TNFRSF10A TNFRSF10B TNFRSF10C TNFRSF11A TNFRSF11B TNFRSF12A TNFRSF13B TNFRSF13C TNFRSF14 TNFRSF17 TNFRSF19 TNFRSF1A TNFRSF1B TNFRSF21 TNFRSF8 TNFRSF9 TNFSF10 TNFSF11 TNFSF12 TNFSF13 TNFSF13B TNFSF14 TNFSF8 TNIP1 TNN TNNI3 TNR TNXB TOMM20 TOP1 TOP2B TOR1AIP1 TP53 TP53BP1 TP53INP1 TP73 TPD52L2 TPK1 TPM3 TPMT TPP1 TPPP2 TPPP3 TPR TPSAB1 TPSD1 TPT1 TRAF2 TRAF3 TRAF3IP2 TREH TREM2 TREML2 TRIM24 TRIM25 TRIM5 TRPV3 TSC1 TSC22D1 TSHB TSLP TSNAX TST TTF2 TTN TTR TUBB3 TWF2 TXK TXLNA TXN TXNDC5 TXNDC9 TXNL1 TXNRD1 TYMP TYRP1 UBAC1 UBE2B UBE2L6 UBXN1 UFD1 UGDH UHRF2 ULBP2 UNC5D UNC79 UNG UPB1 UROD UROS USO1 USP25 USP28 USP8 UXS1 VAMP5 VAMP8 VASH1 VASP VAT1 VAV3 VCAM1 VCAN VCPKMT VEGFA VEGFB VEGFC VIM VIPR1 VIT VNN1 VNN2 VPS28 VPS37A VPS4B VSIG2 VSNL1 VTA1 VTI1A VWA1 VWA5A VWC2L VWF WASF1 WASF3 WASHC3 WASL WDR46 WFDC2 WFIKKN1 WIF1 WWP2 XCL1 XRCC4 YAP1 YES1 YJU2 YOD1 YTHDF3 YWHAQ YY1 ZBP1 ZBTB17 ZCCHC8 ZFYVE19 ZNF830 ZNRD2 ZNRF4 ZP3 ZP4
